Paper: PMC11614738
Source: Rummagene, which extracts columns of genes from supplementary tables. Genes are given as human symbols even where the study used another organism, and not in the table's order.

Column: 41593_2024_Article_1794.nxml--Gene; 41593_2024_Article_1794.nxml--Ensembl_ID
Genes (25): DCN ADCYAP1 AGT CPNE4 EDNRA ENTPD3 CCK CD74 APOE CALCA CACNA2D1 DOC2A CHRNA3 ATP2B4 EHD3 CASQ2 CDH1 CST3 ATF3 CACNA2D2 FABP7 CALCB CHRNA7 ALPL ADRA2C

Column: 41593_2024_Article_1794.nxml--Gene_1; 41593_2024_Article_1794.nxml--Ensembl_ID_1
Genes (25): IGFBP7 KCND1 HRH2 NPPB GFRA2 HTR3A MGP MRGPRD INA NEFL IL31RA KCNA4 KCNV1 MRGPRX3 KCNG4 GFRA3 HRH1 GLDN GPR68 NMB MRGPRX1 NEFH MPZ KIT MRGPRX4

Column: 41593_2024_Article_1794.nxml--Gene_2; 41593_2024_Article_1794.nxml--Ensembl_ID_2
Genes (25): OPRD1 PRDM12 NTRK3 PTPRC PVALB S100A16 PCDH7 PTGER3 PIEZO2 PIEZO1 POU4F1 PDGFRA OPRK1 RET P2RY1 S100A4 NTRK1 PLCB3 PTGDR PTGIR NTRK2 OPRM1 OSMR REEP5 PCP4

Column: 41593_2024_Article_1794.nxml--Gene_3; 41593_2024_Article_1794.nxml--Ensembl_ID_3
Genes (25): WLS SCN10A SEMA6A TMEM273 SST SFRP1 UCN SLC17A7 SCRG1 SCN7A STUM SLC17A6 TRPM8 TRPV1 SLC17A8 SCG2 TRPA1 SCN9A SERPINA1 SCN11A TAC1 TINAGL1 UCHL1 SYP SCG3
